Paper: PMC3731248
Gene lists read by software from the paper's tables and supplementary files (Rummagene). Names were converted to human gene symbols, whatever the organism studied; row order is not kept.

Column: pone.0070372.s003.xls-Table_S1-Unnamed_1
Caption: of 918 genes were significantly down-regulated in both PCa cell lines (average log2 ratio<–0.5, **Table S1**)  Genes downregulated by genistein.(XLS)  Click here for additional data file
Genes (700): APOL3, TRIM46, OBSL1, ADAT3, MST1, RAB8A, FGF3, KRT15, AGR2, LXN, PRRT2, H3C15, CELF3, B4GALNT4, PPFIA4, SH3BGRL, GYS1, LMO7, H2AC20, ANKRD36B, RNASEH2C, H2AC17, LRRC37B, IL26, CREBBP, ZNF692, DOK3, CARD6, DHX15, WDR97, TESMIN, JCAD, NPR2, KHDC1, PKDCC, SPDYE2, PGF, ARHGDIB, PTGDS, GPR162, SLC9A5, HMGCS1, DNASE1L2, POFUT4, ZBED1, MAGEE1, F2R, TRMT44, SLC25A16, TFAP2C, FAM222A, PLEKHG4, GNB1L, KLHDC3, ATP5MC3, EIF5, SGSM2, MMP9, DMTN, PYROXD2, NKTR, CLDN3, FCGR2A, ANG, HNRNPA2B1, ZNF763, APOBEC3C, CLEC2B, DIO2, SLC25A35, MYO10, ANAPC15, FAM13A, ACSS1, PDZD8, H3C4, NUAK1, STAT2, MRPS16, ROM1, ANK3, KRTAP3-3, PBX3, LRRC37A2, PLCH1, SDF2L1, IFITM3, WDFY4, PCSK9, TMEM212, H3-3A, FADS2, TPTE, SERHL2, CALM3, TMEM44, GARIN1B, PEDS1, ALDOC, COX6B1, TXK, PERM1, NES, PHF14, NEIL1, MALL, CMIP, DNMT3B, SIRPB1, PPP1R13L, TESC, TAGLN3, CRELD2, FKBP1B, MATCAP1, PPIA, OR1J1, TRIL, SP110, CHEK2, DNM3, AKR7L, BCL6, FGFBP1, TOR4A, HTRA3, CHRNA10, NAIP, SLC25A51, CAV1, HCFC1, PLEKHA4, CCDC28B, SLC22A23, HNRNPA1L2, ALOX15B, TPM3, SECTM1, TET1, ARID3A, RBM14, CDKN2C, H3C10, SYTL2, ANKRD36, H3C1, SPATA13, GBP4, PCDHGA2, UBE2O, GCLM, MNT, INTS6L, ISLR2, ZNF526, RNF207, MGAT5B, MMP11, HDAC10, ANP32E, KCNMA1, COL27A1, LYG1, RAB1B, AGER, PPP1R10, WFDC3, CUL4B, SULT1A4, BCL2L11, STAT1, IFNE, ASXL1, EGF, PLIN3, DUSP9, PRRT1, DEPP1, RHPN1, ACOX2, FUS, OAZ2, GALM, APAF1, PIDD1, TAT, NKX6-3, NOL12, STARD8, C9orf153, ZNF207, PTMA, BNIPL, IFIT2, SP5, GPR146, PGC, RAB26, GCHFR, OR5L2, CATSPERZ, BAGE, OLFML2A, CAVIN1, SKP2, CCDC146, DDX39A, DTNBP1, ZBTB3, TUBB3, IFI6, GPR20, CYP2W1, COL11A2, CBX3, IFITM2, RNF145, ARLN, STIM2, PRR7, CHD8, B9D2, TRIM3, SIGLEC16, UTRN, TTC32, CHD6, MKI67, FUT6, ILDR1, H2AC4, GOLGA6L6, ARMC5, ACTRT2, BMP8B, HTATIP2, PCYT1A, NCMAP, CNTRL, DUT, SFXN3, SEC14L4, LHX1, LDHAL6A, TLK2, SLC38A2, KCNT1, CECR2, BTN3A2, SLFN5, RBM15B, ATP5MF, GRAMD1B, H3C2, LGALS7, ABHD17C, FXR1, LPCAT1, ACIN1, PPTC7, TM4SF1, HNRNPA1, HSPA1A, SLC66A1, UNC80, NPEPPS, MLKL, SORBS1, HOXB5, STON1, SYNE2, CKB, BST2, ANKRD45, TMEM45A, HDAC8, MOSPD3, BUB1B, REC8, FPR1, GPC2, ANKRD10, CD9, SCARA5, CNGA1, GPER1, HELZ2, ARNT2, SOX4, PGGHG, DENR, PHF19, CRIP1, TBC1D8, MARCKSL1, TCF7L2, EPHB6, ENTPD8, ACP7, AMZ1, PNPLA3, NDUFB4, H3C12, PILRB, PPP2R5D, APOA1, SIX5, ST3GAL6, IFIT3, RPS26, TARBP1, APOLD1, ATP11A, MED23, EHD2, CTNND1, DNAH12, ADNP, PPT2, EIF5A, ETNK1, ABCC6, FASN, COL1A1, TIPE1, TNFRSF18, SRSF3, TRAFD1, PILRA, LY9, MYO1C, RHPN2, GSTM2, NME4, MMP19, FECH, CDH26, SEPTIN6, PRPF40A, SLC16A2, TNFRSF19, GLCCI1, ARL17A, CMTM1, OPN3, TFPI, ICAM4, F2RL1, ARGLU1, STING1, TSPAN15, MST1R, LPIN3, S100A13, CD79A, DNAH2, RASL11A, CEMIP, SLC16A12, CCR6, ALDH4A1, LDHA, XRCC6, MPP2, NR2F1, AKT2, ARHGAP23, RBM43, ZNF618, COL9A3, MED25, ZFTA, PLEKHG2, HPR, JUP, CRYZ, AURKA, NCAPH, HDAC6, PTPRS, MYLK2, MROH6, ENO2, TMTC2, BTN3A1, MPZL2, CNTNAP3, HMGN3, ZNF713, ZDHHC8, SMC1A, PTP4A1, DNAJB6, CCDC149, GPR155, SHOX2, HP1BP3, RNASE13, GBP2, ST6GALNAC2, PFKFB4, TRIM2, FZD9, RAB3A, ARHGEF39, PPIAL4A, MEX3A, BZW2, IL17RC, MAT2A, PEG3, ABCA9, NINL, CDH3, PC, FFAR4, ITPKB, SPEM2, HSPB1, RAC2, NAPEPLD, PIKFYVE, ENHO, SREBF1, SPAG5, ARAP3, GJD4, SUSD2, SEC14L2, PCSK5, IGLON5, TMEM8B, FAT3, CNTROB, GBP6, WNT3, ISG20, GUCY1A1, SPMIP6, HOXA4, MAP2K6, HLA-A, NUGGC, ABI3, NAA40, TGFB3, AGAP2, SNCB, CCNG2, NYNRIN, C1orf21, HSH2D, PIAS3, PKN3, PLK1, C1QTNF12, SFPQ, COL8A2, TP53INP2, SLC26A5, PPP1R3G, SLC6A6, L2HGDH, ITGA5, TMC5, KLF17, GM2A, KRABD2, NARF, NREP, TTYH3, NRG4, KLHL17, LRRC45, CRELD1, LRP8, OAZ3, ZNF503, NBPF8, TIRAP, TBX21, PLCD4, IGFBP4, DPP4, ASIC1, POLR2L, NRM, CREB3L4, C1R, RIC1, IP6K2, MBOAT7, SCARA3, KDM4B, NR2E3, GTSE1, SLC2A6, CNPY1, HSCB, FNDC11, INKA1, FGF11, EPHB3, GTF2I, CBLN3, KIF11, PGK1, VMO1, H3C6, AS3MT, RNF26, DNTTIP1, GSN, IFNA4, LDLR, IGF2BP3, MX1, NPAP1, SLC38A10, NOL6, SLC9A4, POTEM, HIBCH, ANXA6, DRC12, KLK6, KLLN, CCNB1, GNAL, DEFB1, ABCD3, SMAD6, MXD3, ENO1, IFITM1, HDAC4, PROM2, PTOV1, UBAP2L, ITGA2B, FAM3C, HMBOX1, EWSR1, GLI3, WIPF3, SRSF2, PKM, TNFSF10, COL24A1, KPTN, CCAR2, HMGB3, S100A4, ABCD1, TNS4, HSPA1L, POU5F1, NRIP1, METTL21A, AGAP3, PGAM1, PTBP3, DNAJC22, ZMYND10, EFHD2, PACSIN1, HIVEP3, LEPR, P2RY1, ZNF587, SPDEF, NR4A2, ZFAT, SUMO2, RASIP1, HYAL3, ADAM19, EMP2, MANSC1, RASD1, FAM167B, APOBEC3F, GAPDH, ASB9, DBI, DIDO1, CFL1, DENND5B, KIF20A, CRABP2, LRRC2, MLLT3, ENTREP3, MAP3K11, TNFRSF11B, TPM2, AADACL3, FMO5, ZNF789, CBLB, SGK3, POGZ, DHX9, LSS, CSGALNACT1, RASSF2, DEF8, AKAP12, LAT2, TMT1B, SELPLG, PLA2G4A, BRD8, CYTH1, SIDT2, TPI1, PIF1, FBXO3, CYB5B, ILF3, FHOD1, CAPN1, OASL, PODNL1, C1S, LONRF2, ADIRF, SLC35G5, MS4A7, TNRC6B, SULT1A2, LRP2, SLC35E4, TNS3, ACAT2, BAHCC1, MAGED4B, NUP42, MDGA2, PDE7A, USP18, ERBB3, INSIG1, ANXA2R, PER2, HDAC1, P2RY6, CLDN4, PNPLA7, PHLPP1, PHTF1, FOXA3, CDC25B, SYT12, ZFC3H1, DENND3, RASL10B, DDX17, ZNF2, SNRNP70, HNRNPH2, IGF2, ARHGEF25, POLR2E, LEPROTL1, SPACA6, SRRT, ITSN1, SHROOM4, PDE4B, LYPD3, AHNAK2, CPT2, JMJD6, MX2, SEPTIN5, GOLIM4, EFCAB3, IFIT1, DDB2, MAGED1, HDGF, EDIL3, RBBP4, H1-3, ZMYM3, SIRAL2, H3C7, H2AC13, HNRNPM, RGS11, TAS2R10, CD86, ZNF248, PTRHD1, WDR44, CCDC142, TP53TG3, MIP, SLMAP
